Paper: PMC9023808
Gene lists read by software from the paper's tables and supplementary files (Rummagene). Names were converted to human gene symbols, whatever the organism studied; row order is not kept.

Column: mmc2.xlsx-Table_S2-Table_S3_Differential_expression_genes_DEGs_in_WNT16_treated_LESCs_and_Control_LESCs_as_determined_by_RNA-seq
Caption: Table S3. Differential expression genes (DEGs) in WNT16-treated LESCs and control LESCs, as determined by RNA sequencing (RNA-seq)
Genes (307): GRIN2B, TMEM200A, KPNA7, CHST6, CRYBB2, MAP1B, GDNF, MYO3B, HFM1, NCF1, FAM25C, PLD5, RGS4, FBXO32, RGPD6, PRSS22, TRPV3, CDRT4, SH2D2A, VEPH1, IFNE, PLAUR, NOXO1, INSC, WFDC3, ICAM4, CALML4, ZBTB7C, LCK, NINJ1, MXD1, KREMEN2, GLI2, FAM53B, NEGR1, OLFML2A, ADAM12, KRTAP2-3, ESM1, GPRC5B, TGIF2, UGT1A7, GPAT3, SLC24A3, SALL2, PLA2G4E, TAGLN, CLDN4, C1R, DOCK4, SOX11, AKR1B10, EOMES, EGR2, KLK12, RNASE10, PHYHIP, CRCT1, BMP6, WNT10A, IKZF4, ASB9, NFATC2, CSF3, PTGS2, STON1-GTF2A1L, ANGPTL7, GJB4, SLC5A1, ZFP42, LAMB4, OLAH, INAFM1, SERF1A, FOXRED2, SLC27A6, MMP1, EPHX2, CBX2, IL1R2, SPRY4, TM4SF19, TTN, IL13RA2, ARG2, MARCHF4, TMEM255A, RNF222, ACP7, IGFBP5, MYO16, FGF1, ICOSLG, G0S2, ARHGAP30, CDH11, FOXD1, RARB, MAOB, RHOB, SYT8, CLCA4, SYT12, KIAA1755, KCNK3, ASXL3, UGT1A1, SLC9A2, TP53AIP1, DSCAM, SEMA7A, MMP10, HLA-DOA, DACT2, DISP1, SNCB, C3orf52, NCALD, SIGLEC15, PRDM1, RAB36, COQ8A, PLIN4, CXCL14, NRIP3, REN, APOL3, PALD1, TGIF2-RAB5IF, KIT, PRSS3, CD274, SPTBN5, BTG1, SMURF2, GPER1, STC1, ANGPTL4, MFAP5, HPSE, SEMA3C, NLRP3, WNT7B, FLG, HAS2, LCP1, UPP1, SLAMF9, MUC21, STRA6, MDGA1, TGFA, PEX39, PHLDA2, ARHGAP22, PLAU, FERMT1, LAMP3, MYH15, DLX3, IL20, SPRR1A, CHDH, GJA4, ABHD14A, PHF24, PNMA2, DNAI3, BBOX1, SFT2D3, MYLIP, KLHL3, CRACDL, KRT15, SMIM11, IL23A, TRIML2, UNC5D, ARMCX5-GPRASP2, PWWP3B, CXCL5, CIDEA, CX3CL1, SULT1A4, IL7R, ITGA2, C2CD4D, NDUFAF8, CXCR4, STEAP1B, LMX1B, EEF1AKMT3, IL33R, BCL2A1, CLSTN2, LFNG, ADAM19, MMP9, TMC7, OSBP2, PCDHGC5, BMP2, KITLG, ZNF365, TP73, KPRP, ROBO4, ADAM8, VIT, KRT75, SPOCD1, CAVIN2, WNT9A, HBEGF, TREX2, DUSP5, SLC6A14, DDIT4L, ZNF497, SOSTDC1, CCDC33, IL1A, PLEKHB1, CSF2, KCNK10, NAV3, PTHLH, DTX1, TMT1A, AKAP12, SMIM10L2A, GAS1, TMEM158, ITGA5, TREM2, IFIT1, IGFN1, COL22A1, IFT70A, ERRFI1, CD200, GASK1B, KDM7A, MXRA5, ADAMTS6, SLCO4A1, CTAGE8, TMPRSS11E, LCE3E, HS3ST6, KBTBD8, RAB7B, CDYL2, ZNF554, ODAPH, TMEM100, LDLRAD2, CALML3, ANKRD2, FER1L6, SLC9A9, CLEC2B, TFPI2, TPTEP2-CSNK1E, RASL10B, NTSR1, PEG10, HSD11B1, CLMP, TSHZ2, TAGLN3, PRIMA1, IL24, PNLIPRP3, IL11, STAR, IFNK, COL8A1, ANTXR2, SCN4B, ISG20, GXYLT2, SYNPO2, RASGRP3, USH1G, DNAJB5, IDUA, SERPINB2, ECE2, DEPTOR, DENND6B, FYB1, PDGFB, KCNJ5, FSTL3, ID3, HMOX1, KCNJ2, E2F2, BPGM, PXDNL, LCE3D, SCG5, NOXA1, ZEB1, FAM25G, TMEM86A
